Paper: PMC8490080
Source: Rummagene, which extracts columns of genes from supplementary tables. Genes are given as human symbols even where the study used another organism, and not in the table's order.

Column: MI2021-5245197.nxml--Name_of_the_gene
Caption: the accuracy of the optimized pose in the identified binding cleft. As seen in **Table 3**  Binding energies and amino acid interaction for Met and butyrate on performing molecular docking with respective protein structuresNrf-2SLLD butyrateMLSD Met and butyrateHO-1GPR109ASLC5A8
Genes (10): SLC5A8, HMOX1, FASN, HCAR2, DDIT3, IL10, TJP1, NFE2L2, IL6, CYP2E1
